Paper: PMC11922758
Gene lists read by software from the paper's tables and supplementary files (Rummagene). Names were converted to human gene symbols, whatever the organism studied; row order is not kept.

Column: 41586_2024_8504_MOESM3_ESM.xlsx-6_cluster_tree_annotations-first_cluster_name
Genes (306): ADAM2 PDK4 HCRT GABRE DCDC2C NR5A2 FHIP1A ONECUT1 EYS HAMP CLDN1 SST MEPE GBX1 VIPR2 TLL1 MCTP2 SPHKAP HGF ZNF676 IL1RAPL2 CAV1 CD36 IL13RA1 NMS EPHA3 EBF1 LHX6 PTGDR GNG7 TAC3 HMCN1 HES5 NFIX EMX2 FREM2 GNB4 PRLH TRH CCBE1 ONECUT3 FAP NR2F1 OR8A1 CBLN2 KISS1 PWWP3B PGR MEIS1 TGFBI BHLHE22 SPON1 IQGAP2 NDST4 TECRL CPAMD8 MLIP SOX14 CHI3L1 OR10AG1 TAC1 C1QL2 PVALB COL12A1 NOX4 TRPM3 TENT5A NEFM SNTB1 CHST9 POMC LRP2 AGRP LAMA1 CTXND1 P2RX2 CYP19A1 SGCG TNS3 LEF1 ADGRG4 EYA2 ADAMTSL1 DNAH11 ECEL1 DACH1 CXCL14 TACR3 TFAP2B FBN2 NRXN3 PMFBP1 LHX1 CGNL1 PRRX1 ADGRG6 PROX1 PTH2R RERGL DMRTA2 TOX3 POSTN SFRP1 STK32B SIM2 NMU COBLL1 ERFL SNTG2 SLC17A8 PTPN14 COL15A1 SLC1A3 VGF DRD1 ARHGAP36 HMX3 RND3 SULF1 ADGRL4 TSPEAR ZNF385D PGM5 RGS22 VAV3 PAX7 PPP1R1A STMN2 NPVF CALCRL OXT PCDH11Y SLC26A7 TMEM244 TH RELN NELL1 GPNMB SERPINA3 NTS FIGN OTP NR0B1 KCNU1 SCGN FOXD2 NXPH2 CLMP PDYN MOBP P2RY1 COL4A6 WDR64 IRX6 EBF2 COL4A4 ARHGAP42 PPP1R17 CASR TTN LMO1 POU6F2 ADAMTS17 ITGA8 PDZRN4 DCN LHX9 SPTLC3 TBX3 CFH TFPI2 PTTG1 MROH9 DRD2 ANKRD30A SLC10A4 SALL3 MEGF10 SLC22A10 PRKCH ADCYAP1 WIF1 ADAMTS6 RSPO3 PDE11A IGFBP7 CALCR FAM9B CHRDL1 BNC2 EPB41L4A SEMA3D ZIC2 PDGFD IGF2BP2 PAX6 LAMA2 EYA4 ETV1 BTNL9 GHRH LHX8 QRFPR PTGFR BRS3 PRDM12 ITGA2 ERC2 WNT7B SLC38A11 CRH GLI3 SOX6 CCK SACK1B NPW PTPRC STXBP6 BMPR1B COL8A1 TRPC6 TAFA4 NTMT2 AQP4 ABCG2 HDC NPSR1 SLC7A3 ACVR1C TMEM255A KMO DLK1 GPC3 MUC7 SIM1 GPR101 ALDH1A1 ADAMTSL3 SLC17A7 NPNT TGFBR2 RXFP1 MDFIC VIP SLITRK6 PGF TSPAN18 SMOC2 OPN4 EYA1 ROR1 PRDM16 CALB1 TINAG AVP SHISAL2B PENK ADAMTS12 THSD7B PTPRQ CYSLTR2 PMCH NMBR MEDAG MCOLN3 RXFP2 SLC24A4 SLC2A3 GSTA1 TRPC4 NEDD4L NDNF TRHDE MECOM SEMA3C RASSF6 LOXHD1 GAL CRYBG3 LGR5 CARTPT ABI3BP KIT MBNL3 OPN5 CDH23 KCNMB2 SATB2 SEMA3E PLEKHH2 NWD2 NPY RORB MORC1 TBL1Y HCRTR2 ZEB2 TRABD2B MKX SIX6 IGF1 KCNH8 AGTR1 LMCD1 LGALS3 ST18

Column: 41586_2024_8504_MOESM3_ESM.xlsx-18_EffectorGenes-gene_ensembl
Genes (411): HHLA2 SULT1A2 C12orf42 RPS6KA5 IL12RB1 PDZRN4 LMOD1 LIN7C ITGAX CD47 LSM4 CSMD1 BMPR1B TRMT61A LRRC43 PRRT2 RAD54B ENO3 TNFRSF14 HMGCR NEIL2 SEMA3F MAZ STX1B GALNT10 DPF3 YWHAB LOXL4 PNPLA2 HES5 TUFM PI4K2B KCNB2 DGKA UNC79 PTGFR LYSMD1 PKHD1 MRPL28 DNM1 MC4R ZBTB48 HNF4G TAL1 RPS10-NUDT3 TSPAN4 C1QBP POU3F3 CPNE4 PTP4A1 MAML3 TMEM18 C1QTNF4 C1orf56 MEF2C RPA1 HYOU1 CIB4 MSRA CTDSP1 GPR139 TRIM73 EPS8L2 PRSS53 RFNG RACGAP1 MMEL1 SLC37A4 SOX5 KBTBD4 ZZZ3 PCSK1 MASP2 PTRHD1 KCNQ5 CXXC5 DDX19A SBK1 RABEP2 NUPR1 STK16 SNRPD2 DEDD2 NPW CALN1 ANKRD24 KNTC1 GTF2IRD1 RPS25 B3GNT4 FGF19 KCNJ12 RASGRP2 DOC2A NEK6 SEC16B TEX29 RASGRF1 NFE2L1 XXYLT1 HOOK2 BANK1 DDX19B RAB3A ARHGDIG DPH1 ACSM5 SOX7 SIM1 NIM1K POMC DCAF4 CDC42SE1 KIF22 GRB14 TMEM160 NCF1 RIT2 CCDC68 CENPO CACNA1D PMEL MST1 RPGRIP1L FOXP2 CCNE1 TFAP2B SOCS5 C2CD2L MED23 ETS2 PPP1R3B EFNA5 PROS1 C17orf58 EEF2 YPEL3 SLC35D4 SIRT6 FLT3 PYCARD SPEG BBC3 POLR2H RPL10A LIN7B POC5 DECR2 BAIAP2 AXIN1 RAB26 ANKDD1B ONECUT3 FIBP SGCZ KLF16 GRM2 AK5 POLR2L MEX3A BSN GMPPB CENPA CRB2 GABPB2 SLC39A8 PIK3R3 IGSF9B LINGO2 PRDX2 DCXR BMAL1 PARD3 CCND1 IGLON5 PLCH2 GPR149 JUND KCTD15 NKG7 ERBB3 RIMS4 FAM167A TLR10 CLDND2 IFI30 DES TCF7L2 SLC27A4 CAMTA2 HIRIP3 SLC25A11 PKD1 GIPR ANTXR2 GSK3A ZDBF2 NPTX1 CHRNE MANF SLC25A22 NPAS1 SLC35G2 GIPC2 RANBP17 ABHD17C SLX4 MAP2K3 TRAPPC4 CAMKV CTSW LMX1B PTPRN ADCY9 SHISA4 ZNF598 ANKRD31 AGBL2 PAX2 ITGAL SHOX2 TRAF3 MAST1 FANCE HTR1F NTNG1 AMN TEX264 SEMA6C TRIM72 BDNF C11orf96 KCNK4 CCDC85B UBA7 RPS26 RAC3 SYT4 SPDYA HMGA1 PSMD2 BRINP3 BBS4 SKIDA1 JUNB ADARB1 XKR6 SRM SEC14L5 SLITRK6 EFEMP2 GADD45G TACO1 TTLL6 TUBA4A SNX32 BOLA2B OPCML FNDC5 N4BP2L1 ENTPD6 DDX20 RPS10 CFL1 ITGAM PYDC1 PTPRD DGKG TRAIP KIT FBXO36 NHERF2 DPAGT1 RHEBL1 IRX1 PINX1 ELAVL4 SMPD3 CD33 NME4 RBFOX1 NUDT3 ATXN7L3 CALCR SLX1A LAT RESP18 HS6ST3 CLEC18C QPCTL NLRX1 CCDC34 FOSL1 KCNH6 RGS11 ZNF574 LRP1B FAIM2 LGR4 C17orf107 VKORC1 MDFIC SNAPC5 MMS22L KDM1A CORO1A PPL IFT57 PDE4C NEGR1 COPZ2 SLC11A1 FSBP SEPHS2 NRXN1 PCDH17 MON1A LONRF2 GDF15 EPHB2 EIF3C ARL13B ARPC1B STK33 SNRPC POU2F2 DIABLO PYGM ATCAY BCAM ACAP2 KIF1C MLLT11 SCG3 ARHGEF26 KLHL21 TTC34 CEND1 STIL APEH NDUFS3 POFUT2 COL16A1 ZNF536 SULT1A1 ITIH4 FAM114A2 ALDOA HCRTR1 CDHR4 CDIPT LRFN2 CD151 CHID1 MPPED2 MAST3 MYH15 NFATC2IP ZNF668 DLK1 SEZ6L2 PPP1R3A NQO1 NRXN3 CADPS GRID2IP PSMB6 PPFIA3 GCNT4 NMRK2 SPHKAP PCDH7 PRIMA1 SPI1 MUSTN1 PDIA2 COX6A2 DUSP6 PCBP4 NEXN LUZP1 HSD17B12 AGBL4 KCNK3 VSIG10L ABCG4 PSMC3 LNX2 ADCY3 HIC1 ARG1 PEF1 GRIK5 ANKRD29 MAPK3 DNAJB4 ETV5 MOAP1 LYSMD2 BCKDK BCL7A RAB27B PPP1R2 CRTAC1 CHDH MLIP PACSIN1 RTN4RL1 CHST8 ST3GAL2 KPNA2

Column: 41586_2024_8504_MOESM3_ESM.xlsx-18_EffectorGenes-gene_symbol; 41586_2024_8504_MOESM3_ESM.xlsx-19_Exome_SignalLookUp-gene
Genes (412): RIMS4 BMPR1B DECR2 C1QBP MASP2 CXXC5 TTC34 IGSF9B PKHD1 SMPD3 PDIA2 NEK6 RAB3A HMGA1 RGS11 MOAP1 HYOU1 KIF22 DCXR POU3F3 BBC3 ZBTB48 NHERF2 RHEBL1 UBA7 GRB14 PPP1R3A CENPO BCAM KCTD15 BDNF PYGM OPCML NQO1 HNF4G MAST3 PCSK1 ZNF574 GADD45G MON1A PYCARD QPCTL RPS10 AGBL4 CEND1 SOX7 ETS2 SOX5 KIT TRIM73 AXIN1 EPHB2 DLK1 CLEC18C SEMA3F ITGAM ZNF536 ST3GAL2 B3GNT4 KCNJ12 MEX3A LAT SPEG PPP1R3B FAM167A POLR2H PACSIN1 RACGAP1 SNRPD2 PRSS53 ENO3 KCNB2 CCDC68 ETV5 PTRHD1 ZNF598 ABCG4 STX1B N4BP2L1 DES ADCY9 CAMTA2 STK33 RTN4RL1 JUNB NFE2L1 C17orf58 PTP4A1 LSM4 RESP18 KDM1A SEC14L5 DPH1 BANK1 TCF7L2 MAPK3 LOXL4 MAST1 NDUFS3 PSMB6 MANF ITGAX SULT1A1 ZDBF2 HCRTR1 GRID2IP CENPA HIRIP3 CHDH COL16A1 SEMA6C GTF2IRD1 UNC79 PRIMA1 VSIG10L FNDC5 NIM1K RAC3 ONECUT3 APEH IRX1 NPTX1 SCNM1 PKD1 SNRPC AGBL2 ATCAY ANKRD31 DNM1 PLCH2 CHRNE RABEP2 POU2F2 RPL10A CRTAC1 PROS1 CD47 SEPHS2 SLX4 SYT4 ZZZ3 RPS10-NUDT3 MLLT11 RASGRP2 PIK3R3 MAP2K3 C1orf56 COX6A2 DGKA DUSP6 POLR2L GIPC2 SLC11A1 SLC25A22 CD151 YWHAB FGF19 CALCR RAB26 BCKDK RPS6KA5 ALDOA KCNK4 KCNH6 PCBP4 RPS26 CHST8 MRPL28 BAIAP2 EFEMP2 GRM2 SGCZ PDZRN4 PCDH17 DDX19A SRM TEX264 C17orf107 DIABLO MEF2C TLR10 TEX29 RBFOX1 NRXN3 LMOD1 SEC16B SCG3 NUDT3 PI4K2B GCNT4 CTSW CALN1 BOLA2B IFT57 SKIDA1 MUSTN1 SNAPC5 NEGR1 PPL HES5 ARPC1B SHISA4 NPW PEF1 TMEM160 TACO1 ENTPD6 KIF1C DGKG TAL1 DCAF4 GABPB2 NRXN1 HIC1 GMPPB DNAJB4 LONRF2 PINX1 NKG7 ACAP2 BMAL1 SOCS5 BSN ARG1 HS6ST3 ADCY3 TSPAN4 SLC35D4 RIT2 CSMD1 LUZP1 SPHKAP SIRT6 LGR4 RPA1 PAX2 DEDD2 SNX32 RPGRIP1L AMN FANCE HMGCR CRB2 CADPS DPAGT1 ANKRD24 NMRK2 KNTC1 LYSMD1 LMX1B C1QTNF4 PYDC1 CDHR4 DDX19B NEXN CORO1A SLX1A COPZ2 ADARB1 YPEL3 FLT3 TRIM72 ANTXR2 EPS8L2 CHID1 XKR6 CLDND2 ACSM5 SPDYA SLC37A4 GPR139 SIM1 PTPRN CTDSP1 KCNK3 CDIPT CPNE4 IL12RB1 ARHGDIG TRAIP MED23 PARD3 CAMKV PRRT2 GPR149 KLHL21 ELAVL4 SHOX2 MDFIC RANBP17 TUBA4A CDC42SE1 RAD54B FOXP2 SULT1A2 NPAS1 NTNG1 KCNQ5 TRAF3 EIF3C DOC2A MSRA KBTBD4 FOSL1 RASGRF1 FIBP MMEL1 TFAP2B ARHGEF26 VKORC1 SBK1 PTGFR TMEM18 GIPR EFNA5 FAIM2 GALNT10 MLIP KLF16 SLITRK6 POFUT2 SLC27A4 HSD17B12 RAB27B IFI30 SEZ6L2 ITIH4 C11orf96 TRMT61A MPPED2 CACNA1D LYSMD2 TTLL6 CCNE1 PPP1R2 MMS22L MST1 MC4R AK5 POC5 ATXN7L3 POMC ZNF668 LIN7B LIN7C STK16 RFNG PMEL XXYLT1 HHLA2 PNPLA2 CCDC34 BBS4 HOOK2 NCF1 NME4 PTPRD BCL7A MYH15 STIL RPS25 DDX20 CD33 ANKRD29 LRP1B MAZ GRIK5 CFL1 KPNA2 LNX2 PSMC3 BRINP3 NFATC2IP LRFN2 SPI1 IGLON5 GSK3A NEIL2 PSMD2 ANKDD1B MAML3 C2CD2L SLC25A11 TNFRSF14 TUFM CCND1 ARL13B LRRC43 PCDH7 DPF3 FAM114A2 HTR1F CCDC85B GDF15 PDE4C PRDX2 LINGO2 FSBP ITGAL SLC35G2 TRAPPC4 NUPR1 ABHD17C PPFIA3 C12orf42 JUND CIB4 EEF2 SLC39A8 NLRX1 ERBB3 FBXO36
